Paper: PMC7237418
Source: Rummagene, which extracts columns of genes from supplementary tables. Genes are given as human symbols even where the study used another organism, and not in the table's order.

Column: 41598_2020_65154_MOESM3_ESM.xlsx-Summary-Proteases
Caption: aetiology and predicted the proteases preferentially involved in cleavage of those peptides (Supplementary Table **2**)  Supplementary table 2
Genes (10): CTSB, MMP9, CTSE, MMP7, PGA3, MMP14, MMP13, MEP1A, CTSD, MMP3

Column: 41598_2020_65154_MOESM2_ESM.xls-Summary-Proteases
Caption: generation of the urinary pIgR-peptides, in-silico protease prediction was performed with the open-source tool Proteasix**1**  Supplementary table 1
Genes (47): KLK5, MEP1A, PLG, CASP3, KLK4, CTSB, TMPRSS7, CASP7, KLK3, PGA3, GZMB, MMP2, CASP1, ST14, MMP9, KLK2, CTSK, TMPRSS6, MMP14, CTSG, CTSS, CAPN2, CTSL, MME, GZMM, CASP6, MMP7, CTSD, MMP12, CTSE, CASP2, CMA1, KLK6, GZMA, HPN, HTRA2, MMP13, F2, TMPRSS11D, MMP3, CASP8, CAPN1, MMP25, TMPRSS11E, GZMK, KLK14, MMP8
